Source: Rummagene, which extracts columns of genes from supplementary tables. Genes are given as human symbols even where the study used another organism, and not in the table's order.

Genes (1842): AADAT, AASS, AATF, ABCA8, ABCA9, ABCB6, ABCC9, ABHD12, ABLIM3, ACACB, ACAD11, ACADL, ACADS, ACADVL, ACAP3, ACBD6, ACCS, ACLY, ACOT12, ACP5, ACP6, ACSL1, ACSL4, ACSM1, ACSM3, ACSM5, ACTN4, ADAM15, ADAMTS1, ADAMTS13, ADAMTS2, ADAMTSL2, ADAT2, ADCK2, ADCY1, ADGRA3, ADGRG7, ADH1B, ADH4, ADIPOR1, ADISSP, ADM2, ADRA1A, ADRA1B, ADRA2B, ADSL, AFM, AFP, AGAP4, AGAP5, AGAP6, AGAP9, AGBL5, AGER, AGPAT1, AGXT2, AIDA, AIMP2, AKAP17A, AKIP1, AKR1B10, AKR1C1, AKR1C2, AKR1C3, AKR1C8, AKR1D1, AKR7L, ALDH1A1, ALDH3A1, ALDH8A1, ALDOA, ALG1, ALG3, ALG8, ALKAL2, ALKBH2, ALMS1, ALPL, ALYREF, AMDHD1, AMN, ANAPC11, ANGPTL6, ANK3, ANKRD29, ANKRD39, ANLN, ANO10, ANXA10, ANXA11, ANXA13, ANXA2, AP1M2, AP1S1, AP3B1, APIP, APLN, APOA2, APOA4, APOA5, APOBEC3B, APOC2, APOE, APOF, APOLD1, AQP3, ARF1, ARF3, ARGLU1, ARHGAP10, ARHGEF39, ARK2C, ARL2, ARMH1, ARPC1A, ARPC1B, ARPC3, ARPC5, ARRDC2, ARSL, ARV1, ASF1B, ASPDH, ASPG, ASPH, ASPM, ATAD2, ATF3, ATF5, ATIC, ATOH8, ATOX1, ATP1A1, ATP1B1, ATP1B3, ATP5F1E, ATP5MC1, ATP5MC2, ATP5MF, ATP5MF-PTCD1, ATP5MG, ATP5PD, ATP6AP1, ATP6V0B, ATP6V0E1, ATP6V1C1, ATP6V1D, ATP6V1E1, ATP6V1F, ATP6V1H, ATRAID, ATRN, AURKA, AURKB, AUTS2, AVPR1A, AZGP1, B3GAT1, B3GNT3, B3GNT5, B9D1, BACC1, BAG6, BAMBI, BANF1, BAX, BBLN, BBOX1, BCAM, BCAP31, BCAS4, BCHE, BCL2L12, BCL3, BCL6, BCO2, BEX2, BEX3, BGN, BHMT, BICDL1, BIRC5, BLOC1S1, BLVRA, BMPER, BOLA1, BOLA2, BOLA2B, BOLA3, BOP1, BPGM, BPNT1, BRIX1, BRMS1, BROX, BSG, BTF3, BTG3, BUB1, BUB1B, BUD23, BUD31, BYSL, BZW2, C11orf96, C11orf98, C12orf75, C14orf180, C15orf40, C17orf58, C19orf53, C1QA, C1QTNF1, C1QTNF5, C1R, C1orf198, C1orf35, C1orf54, C6, C6orf47, C6orf89, C7, C8A, C8orf33, C8orf76, C9, CACNA1H, CACNB2, CACYBP, CADM1, CALM3, CALR, CAMK2B, CANT1, CANX, CAP2, CAPG, CAPN2, CAPN3, CAPNS1, CAPRIN1, CASK, CAV1, CBFA2T3, CBR1, CBS, CBX1, CBX8, CCBE1, CCDC107, CCDC167, CCDC196, CCDC198, CCDC28B, CCDC34, CCDC80, CCDC86, CCHCR1, CCL14, CCL15, CCL18, CCL19, CCL20, CCL21, CCL23, CCN1, CCNA2, CCNB1, CCNB2, CCNE1, CCNL1, CCNL2, CCT3, CCT4, CCT5, CCT6A, CCT7, CD151, CD163L1, CD1D, CD24, CD248, CD2BP2, CD320, CD34, CD36, CD3D, CD5L, CD63, CD74, CDA, CDC123, CDC20, CDC25C, CDC45, CDC6, CDCA3, CDCA5, CDCA8, CDH13, CDHR2, CDK1, CDK11A, CDK4, CDK5, CDKN2A, CDKN2B, CDKN2C, CDKN3, CDT1, CENATAC, CENPA, CENPF, CENPH, CENPK, CENPL, CENPM, CENPN, CENPU, CENPW, CEP131, CES3, CES4A, CETN2, CFHR3, CFL1, CFP, CGREF1, CHAF1A, CHCHD3, CHCHD6, CHEK1, CHLSN, CHMP2A, CHMP4B, CHRD, CHRNA4, CHST4, CIDEB, CITED2, CKAP2, CKAP4, CKB, CKLF, CKS1B, CKS2, CLASRP, CLDN10, CLDN15, CLDN2, CLDN7, CLEC14A, CLEC1B, CLEC4G, CLEC4M, CLGN, CLIC1, CLN3, CLN6, CLRN3, CLTA, CLTRN, CMSS1, CMTM7, CNDP1, CNIH4, CNPY2, CNTFR, CNTN3, COA3, COA6, COCH, COL15A1, COL1A1, COL1A2, COL27A1, COL4A1, COL4A2, COLEC10, COLEC11, COMMD4, COMMD5, COP1, COPA, COPG2, COPS6, COPS9, COPZ1, CORO1B, COX20, COX4I2, COX6A1, COX6A2, COX6B1, COX6C, COX7A2, COX7B, COX7C, COX8A, COXFA4, COXFA4L2, COXFA4L3, CPD, CPE, CPEB3, CPED1, CPQ, CPSF3, CPT1B, CPVL, CRHBP, CRIP1, CRNKL1, CRP, CRTAP, CRYBG2, CSAD, CSE1L, CSF3R, CSNK2B, CSRNP1, CSTB, CSTF2, CTHRC1, CTNNA1, CTNNBL1, CTSA, CTSC, CTSD, CTSH, CTSS, CUEDC1, CUTA, CXCL10, CXCL12, CXCL14, CXCL2, CXCL9, CYB5R1, CYC1, CYP1A1, CYP1A2, CYP21A2, CYP26A1, CYP2A6, CYP2A7, CYP2B6, CYP2C19, CYP2C8, CYP2C9, CYP2D7, CYP2E1, CYP39A1, CYP3A4, CYP3A43, CYP3A5, CYP4A11, CYP4A22, CYP7A1, CYP8B1, CYRIB, CYSTM1, CYTH2, DAD1, DAP3, DAPK2, DARS2, DAXX, DBH, DBN1, DBNDD1, DBNDD2, DBP, DCAF13, DCDC2, DCK, DCN, DCTN2, DCTPP1, DDAH2, DDOST, DDX3Y, DDX41, DEFA1, DEFA1B, DEFA3, DEPTOR, DERL1, DES, DHFR, DHODH, DHRS7, DHX9, DIPK2B, DIRAS3, DLGAP5, DLL4, DNAJB11, DNAJC12, DNASE1L3, DNASE2, DNHD1, DNPH1, DOCK5, DOLK, DPCD, DPH1, DPM3, DPP3, DPP4, DPT, DPY30, DRAP1, DRG1, DSN1, DTD1, DTL, DTNA, DTNBP1, DTX1, DTX4, DTYMK, DUSP1, DUSP23, DUSP9, DYNC1H1, DYNLL1, DYNLRB1, E2F1, EBF4, ECHDC2, ECM1, ECSCR, ECT2, EEF1A2, EEF1D, EEF1G, EFCAB11, EFHD1, EFNA4, EFTUD2, EGR1, EHD4, EHMT2, EIF2D, EIF3CL, EIF3D, EIF3E, EIF3H, EIF3K, EIF3M, EIF6, ELOB, ELOC, ELOVL1, ELOVL2, EMC2, EMC3, EMC4, EMCN, EMP1, ENAH, ENGASE, ENO3, ENPP2, ENSA, ENTREP3, ENY2, EPHX1, EPHX2, EPO, EPOR, EPRS1, EPS8L3, ERGIC3, ERICH5, ERRFI1, ESM1, ESR1, ETFDH, ETV4, EVL, EXO1, EXOC3L4, EXOC4, EXOSC4, EXOSC5, EZH2, F5, F9, FABP4, FABP5, FAM111B, FAM13A, FAM151A, FAM163B, FAM180A, FAM193B, FAM20B, FAM222A, FAM229A, FAM241B, FAM3B, FAM50A, FANCC, FANCD2, FANCI, FASN, FAT1, FAU, FBL, FBLN1, FBLN7, FBP1, FBXO32, FCGR2B, FCN2, FCN3, FDPS, FEN1, FGB, FGL1, FHIP2B, FHIT, FIBP, FITM1, FKBP11, FKBP1A, FKBP9, FKBPL, FLAD1, FLVCR1, FLYWCH2, FN3K, FNBP4, FNDC4, FOLR2, FOS, FOSB, FOXM1, FOXRED2, FPR1, FST, FTH1, FTL, FUCA2, FXYD1, FXYD5, FYB2, G0S2, G6PD, GABBR1, GABRD, GADD45B, GASK1A, GBA1, GBA3, GBP2, GBP7, GCGR, GCH1, GCKR, GDF15, GDF2, GEMIN6, GET3, GGCT, GGH, GGPS1, GGT5, GGTA1, GHR, GINS1, GINS2, GJA1, GJA5, GLA, GLB1, GLMP, GLS2, GLUL, GLYAT, GLYATL1, GM2A, GMNN, GMPS, GNAO1, GNAZ, GNMT, GNPAT, GNS, GOLGA8B, GOLGA8N, GOLM1, GOLPH3L, GPAA1, GPANK1, GPATCH4, GPC3, GPD1, GPKOW, GPM6A, GPNMB, GPSM1, GRAMD1A, GRAMD1C, GREM2, GRK6, GRN, GSDMB, GSN, GSTA4, GSTM1, GSTM2, GSTT2B, GSTZ1, GTF2A2, GTF2IRD1, GYS2, H1-0, H1-2, H2AC19, H2AJ, H2AX, H2AZ1, H2AZ2, H2BC12, H2BC12L, H3-3A, H4C14, HACD3, HAL, HAMP, HAND2, HAO2, HAPLN4, HAUS1, HAUS4, HAX1, HBA1, HBA2, HBB, HCFC1R1, HCST, HDAC11, HDGFL2, HELLS, HEPACAM, HEPN1, HEXA, HEXB, HFE, HGF, HGFAC, HGH1, HHIP, HIGD1B, HIGD2A, HJURP, HK3, HKDC1, HLA-A, HLA-B, HLA-C, HLA-DMA, HLA-DMB, HLA-DPA1, HLA-DPB1, HLA-DQA1, HLA-DQA2, HLA-DQB1, HLA-DRA, HLA-DRB1, HLA-DRB5, HLA-F, HM13, HMGA1, HMGB2, HMGN1, HMGN2, HMGN4, HMMR, HNRNPA1, HNRNPA1L3, HNRNPA3, HOGA1, HOMER3, HOOK2, HP, HPGD, HPX, HRAS, HRCT1, HSD11B1, HSD17B13, HSP90AB1, HSPA4, HSPB1, HSPG2, HTATIP2, HTATSF1, ICAM2, ID1, IDO2, IFI27, IFI27L1, IFI27L2, IFI30, IFI35, IFI6, IFITM10, IFT25, IFT52, IGBP1, IGF1, IGF2, IGF2BP2, IGFALS, IGFBP3, IGSF8, IGSF9, IK, IL1RAP, IL32, IL33R, IL3RA, IL4R, ILF2, IMMP2L, IMPDH2, INAVA, INHBB, INMT, INS-IGF2, IP6K3, IQGAP3, IRAK1, IRF6, ISG15, ISG20, ITGA6, ITGB1BP1, ITGB3BP, ITGB4, ITIH2, ITPKA, JCAD, JCHAIN, JMJD4, JPT1, KAZN, KBTBD11, KCND3, KCNK5, KCNN2, KCTD17, KDELR3, KDM8, KIF20A, KIF23, KIF2C, KIF4A, KIFAP3, KIFC1, KLHDC3, KMO, KNL1, KNSTRN, KPNA2, KRT13, KRT23, KRTCAP2, KRTCAP3, LAGE3, LAMA3, LAMA4, LAMC1, LAMP2, LAMTOR2, LAMTOR4, LAPTM4B, LAPTM5, LASP1, LCAT, LCMT1, LCN12, LCN2, LEF1, LENG8, LGALS3, LGALS3BP, LGALS4, LGALS9, LHX2, LIFR, LIG1, LILRB5, LIPG, LMAN2, LMCD1, LMNA, LMNB1, LOXL2, LOXL4, LPA, LPIN3, LRCOL1, LRG1, LRP11, LRPAP1, LRRC1, LSM2, LSM4, LSM7, LSM8, LSMEM1, LTAP1, LTB, LTB4R, LY6E, LY6G5B, LY96, LYPD1, LYPLAL1, LYRM4, LYVE1, LYZ, MAB21L4, MACROH2A1, MAD2L1, MAF1, MAGED1, MAGED2, MAGOHB, MAMDC4, MAN1C1, MAN2B1, MANBAL, MANEAL, MAP1S, MAP2, MAPK3, MAPK8IP3, MAPRE1, MARCKS, MARCKSL1, MARCO, MAT1A, MATCAP1, MAZ, MBL2, MCAM, MCC, MCM2, MCM3, MCM4, MCM5, MCM6, MCM7, MCRIP1, MDK, MEA1, MELK, MESP1, METTL13, METTL27, METTL5, MFAP3L, MFAP4, MFSD2A, MGP, MIF4GD, MIS18A, MKI67, MKKS, MLXIPL, MME, MMP11, MMP14, MMP9, MND1, MOGAT2, MORN2, MPC2, MPPED1, MPZL1, MRC1, MRPL13, MRPL14, MRPL15, MRPL17, MRPL21, MRPL24, MRPL47, MRPL55, MRPL9, MRPS16, MRPS17, MRPS21, MRPS23, MSH2, MST1, MT-ATP6, MT-ATP8, MT-CO2, MT-CYB, MT-ND1, MT-ND2, MT-ND3, MT-ND4, MT-ND4L, MT-ND5, MT1A, MT1E, MT1F, MT1G, MT1H, MT1M, MT1X, MT2A, MTHFD1L, MTHFD2L, MTX1, MUC13, MUC3A, MUC6, MYBL2, MYL12B, MYL6, MYL6B, MYO18A, MYO7A, MYOM2, MZF1, N4BP2L1, NAA20, NABP2, NACA, NAMPT, NAP1L1, NAT2, NAXE, NBPF8, NCAPG, NCAPG2, NCAPH, NCAPH2, NCOR2, NCSTN, NDC80, NDRG2, NDRG3, NDUFA1, NDUFA12, NDUFA13, NDUFA2, NDUFA7, NDUFA8, NDUFAF2, NDUFAF8, NDUFB6, NDUFB9, NDUFC2, NDUFS4, NDUFS6, NDUFS8, NECAB3, NEDD4L, NEDD8, NEIL1, NEK2, NELFE, NENF, NES, NEU1, NEU4, NFKBIE, NFKBIL1, NFKBIZ, NGFR, NHP2, NHSL3, NIPAL2, NKTR, NMB, NME1, NME1-NME2, NME2, NNMT, NOL7, NOMO1, NOMO2, NOPCHAP1, NOTCH3, NPC1L1, NPC2, NPIPB3, NPIPB4, NPIPB5, NPM1, NPM3, NPY1R, NQO1, NR1I2, NR2C2AP, NR4A1, NREP, NRG1, NRM, NSA2, NSL1, NSMCE1, NSMCE2, NSUN5, NT5DC2, NTAQ1, NTF3, NTPCR, NUDCD2, NUDT1, NUDT14, NUDT2, NUF2, NUP37, NUSAP1, NUTF2, OAT, OGDHL, OIP5, OIT3, OLA1, OLFM2, OLFML2A, OLFML2B, OLFML3, OPTN, OR2I1, ORM1, ORM2, ORMDL2, OSGIN1, OST4, OXT, P3H4, P4HA2, PA2G4, PABPC1, PAFAH1B3, PALM3, PAMR1, PAN2, PAPSS1, PAQR4, PARP1, PARPBP, PARVB, PBK, PBLD, PBXIP1, PCK1, PCLAF, PCNA, PDAP1, PDCD2L, PDCD5, PDCL3, PDE6D, PDGFA, PDGFB, PDGFRA, PDGFRB, PDIA3, PDIA6, PDZD11, PDZK1IP1, PEA15, PECAM1, PEG10, PEMT, PES1, PET100, PEX11B, PFDN2, PFDN4, PFDN6, PGA3, PGA4, PGGHG, PHB1, PHF19, PHLDA2, PHLDA3, PHPT1, PHYHD1, PHYKPL, PIGC, PIGT, PIGU, PIGY, PIK3IP1, PIK3R2, PILRB, PIR, PKM, PKMYT1, PKN1, PLA2G2A, PLA2G4B, PLA2G4C, PLAC8, PLAU, PLCH2, PLGLB1, PLGLB2, PLIN1, PLIN4, PLIN5, PLK1, PLOD1, PLOD3, PLP2, PLSCR4, PLVAP, PLXNB1, PLXND1, PMF1, PMVK, PNISR, PNMA6A, PNN, PNPLA7, POC1A, PODN, PODXL, POLA2, POLD1, POLR1H, POLR2G, POLR2J2, POLR2K, POLR2L, POLR3C, PPDPF, PPIA, PPIB, PPIC, PPIH, PPM1G, PPP1R11, PPP1R3B, PPP1R3C, PPP2R1A, PPT1, PRAP1, PRC1, PRCC, PRDX5, PRELP, PRIM1, PRIM2, PRKCSH, PRKDC, PRMT2IP, PROZ, PRPF6, PRR11, PRSS1, PRSS2, PRSS53, PRSS8, PSEN2, PSENEN, PSMA6, PSMB10, PSMB3, PSMB4, PSMB5, PSMB9, PSMC3, PSMC4, PSMD10, PSMD14, PSMD2, PSMD4, PSME1, PSME2, PSMG3, PSPH, PTGES3, PTGFRN, PTGIS, PTH1R, PTK2, PTMA, PTP4A3, PTPRS, PTRH2, PTTG1, PUF60, PVALB, PXMP4, PYCARD, PYCR1, PYCR2, PYGB, PYGO2, PZP, RAB11FIP4, RAB4A, RABIF, RAC1, RAC3, RACGAP1, RACK1, RAD21, RAD51, RAD51AP1, RAD51C, RALY, RAMAC, RAMACL, RAMP1, RAMP2, RAN, RAP2A, RASD1, RASGEF1B, RASSF3, RBBP4, RBIS, RBM3, RBM34, RBM42, RBM8A, RBP7, RCAN1, RDH16, REC8, RECQL4, RELB, RETREG1, RFC3, RFC4, RFX5, RFXANK, RGCC, RGS10, RGS5, RHNO1, RHOA, RHOC, RIC3, RIPK2, RIPOR3, RMI2, RNASE1, RNASEH2A, RNASET2, RND3, RNF152, RNF157, RNF181, RNF187, ROBO1, ROMO1, RPL12, RPL14, RPL15, RPL19, RPL22L1, RPL23, RPL23A, RPL24, RPL26L1, RPL27, RPL27A, RPL28, RPL29, RPL30, RPL31, RPL32, RPL35A, RPL36, RPL36A, RPL37, RPL37A, RPL38, RPL39, RPL39L, RPL4, RPL41, RPL5, RPL6, RPL7, RPL8, RPLP0, RPLP1, RPLP2, RPN1, RPN2, RPP21, RPP40, RPS10, RPS11, RPS13, RPS14, RPS16, RPS18, RPS19, RPS20, RPS21, RPS23, RPS24, RPS27, RPS4X, RPS6, RPS7, RPSA, RRAGD, RRM1, RRM2, RRP15, RRP9, RRS1, RSPO3, RSRP1, RTL8A, RTN2, RTP4, RTRAF, RUFY3, RUSC1, RUVBL1, RUVBL2, S100A10, S100A11, S100A12, S100A13, S100A4, S100A6, S100A8, S100A9, S100P, SAA1, SAA2, SAA2-SAA4, SAA4, SAC3D1, SACK1D, SACK1H, SAE1, SAMD1, SAMD5, SAMM50, SATB1, SCAMP3, SCAMP5, SCARA3, SCD, SCNM1, SCPEP1, SDC2, SDS, SEC11C, SEC14L4, SEC31B, SEC61G, SECTM1, SELENOM, SEMA3F, SEMA3G, SERF1B, SERPINA3, SERPINB1, SERPIND1, SERPINE1, SERPINH1, SERPINI1, SEZ6L2, SF3B4, SFN, SFRP5, SH3BGRL3, SHARPIN, SHC1, SHFL, SHISA4, SIK1, SKA1, SKA2, SKA3, SKAP1, SLAIN1, SLAMF8, SLC10A1, SLC11A1, SLC12A5, SLC13A5, SLC17A9, SLC22A1, SLC25A18, SLC25A27, SLC25A37, SLC25A39, SLC25A47, SLC25A6, SLC27A5, SLC28A1, SLC29A1, SLC35B2, SLC35F6, SLC38A6, SLC39A1, SLC39A14, SLC39A3, SLC39A5, SLC39A7, SLC3A1, SLC41A3, SLC43A2, SLC44A3, SLC46A3, SLC50A1, SLC51B, SLC52A2, SLC61A1, SLC6A13, SLC6A8, SLC7A2, SLC9D1, SLCO1B3, SMARCA4, SMARCE1, SMIM11, SMIM24, SMIM29, SMO, SMOX, SMS, SMYD2, SMYD3, SNAPIN, SNCG, SND1, SNF8, SNRPB, SNRPB2, SNRPC, SNRPD1, SNRPD2, SNRPD3, SNRPE, SNRPF, SNU13, SNX15, SNX8, SOCS3, SORL1, SORT1, SOWAHA, SOX12, SOX18, SOX4, SOX9, SPA17, SPAG4, SPARC, SPARCL1, SPART, SPATC1L, SPATS2, SPC24, SPC25, SPCS1, SPINK1, SPNS1, SPON2, SPP1, SPRR3, SPSB2, SPTBN2, SPTSSA, SQLE, SQSTM1, SRC, SRD5A2, SRD5A3, SRP14, SRP9, SRPX, SRRM2, SRSF11, SRXN1, SSR1, SSR2, SSR3, ST14, STAB2, STAP2, STARD5, STAT1, STC1, STEAP3, STEAP4, STIP1, STK39, STMN1, STT3A, STXBP6, STYXL1, SUB1, SUCO, SULT1A4, SULT1B1, SULT1C2, SULT1E1, SUMO2, SUPT4H1, SUSD4, SWAP70, SYNGR1, SYNGR2, SYT7, SYT9, TACC3, TAF1C, TAF9, TAGLN2, TALDO1, TAP1, TAP2, TARBP1, TAT, TATDN1, TATDN3, TAX1BP1, TAX1BP3, TBC1D16, TBC1D7, TBCB, TBCC, TBCE, TBX15, TCEAL9, TCF19, TCIM, TDO2, TDRKH, TEAD2, TEDC2, TENM1, TESC, TEX264, TFPT, TGFBI, TGM2, TGM3, THBS4, THEM6, THOC3, THOC7, THRSP, THY1, TIMM10, TIMM17B, TIMM9, TIPRL, TK1, TKT, TLCD1, TM4SF1, TM4SF4, TM4SF5, TM7SF2, TMCO1, TMED3, TMED9, TMEM101, TMEM106C, TMEM132A, TMEM147, TMEM14A, TMEM14B, TMEM14C, TMEM150B, TMEM164, TMEM183A, TMEM184A, TMEM209, TMEM25, TMEM258, TMEM38B, TMEM45A, TMEM45B, TMEM50A, TMEM82, TMEM9, TMEM97, TMEM98, TMSB10, TNFRSF12A, TNFRSF21, TNFRSF4, TNFSF14, TNS2, TOMM20, TOMM22, TOMM40, TOMM6, TOMM7, TOP2A, TOR3A, TP53BP2, TP53I3, TPGS2, TPM3, TPP1, TPPP2, TPPP3, TPR, TPRG1, TPX2, TRAF2, TRAIP, TRAPPC2B, TRAPPC2L, TREM2, TRIM16, TRIM28, TRIM31, TRIM66, TRIP13, TRMT112, TRNP1, TROAP, TRPM8, TRPV4, TSEN15, TSLP, TSNAX, TSPAN15, TSPAN4, TSPAN8, TSTD1, TTC36, TTC39A, TTC9, TUBA1A, TUBA1B, TUBA1C, TUBB, TUBB2A, TUBE1, TUBG1, TWF2, TXN, TXNDC12, TXNRD1, TYMS, TZMP1, UBA52, UBALD2, UBAP1L, UBD, UBE2A, UBE2C, UBE2M, UBE2Q1, UBE2Q2, UBE2S, UBE2T, UBL5, UBL7, UBXN1, UCHL5, UCK2, UCP2, UFC1, UFD1, UGGT1, UGT1A10, UGT1A6, UGT2B11, UGT2B17, UHRF1, UNC13D, UQCC2, UQCC5, UQCC6, UQCR10, UQCRB, UQCRH, UROC1, USP9Y, UTP14A, UXS1, VAMP5, VARS1, VAT1, VBP1, VEGFA, VIL1, VIM, VIPR1, VIRMA, VNN1, VPS28, VPS33A, VPS72, VRK1, VWF, VXN, WASHC5, WDR27, WDR72, WDR76, XAF1, XRCC1, XRCC6, XTBD1, YBEY, YIF1B, YIPF3, YJEFN3, YWHAZ, ZC3H13, ZCCHC10, ZCRB1, ZFP36, ZIC2, ZMAT2, ZMAT5, ZNF160, ZNF28, ZNF544, ZNF581, ZNF585A, ZNF687, ZNF706, ZNF775, ZP3, ZWINT
Column: Supplementary_data.xlsx-Supplementary_Data_4-Supplementary_Data_4_List_of_up-regulation_genes_in_HCC_from_TCGA

Genes (59): AGBL5, ASF1B, ASPM, ATAD2, AURKA, BIRC5, BUB1, BUB1B, C11orf96, CCDC34, CCNB2, CDC25C, CDC45, CDCA5, CDCA8, CDKN3, CENPH, CENPK, CHEK1, CKS2, DLGAP5, DTL, EFCAB11, EXO1, GINS1, HJURP, HMMR, KIF2C, KPNA2, MND1, MYBL2, NCAPG2, NCAPH, NEK2, NRG1, NUF2, OIP5, PARPBP, PBK, PKMYT1, PLK1, PRAP1, PTTG1, RAD51AP1, RPL39L, SAC3D1, SKA1, SKA3, SPA17, SPAG4, SPC25, TEDC2, TOP2A, TPPP2, TPX2, TRIP13, TROAP, UBE2S, VPS33A
Column: Supplementary_data.xlsx-Supplementary_Data_5-Supplementary_Data_5_List_of_combined_data_of_59_putative_CT_genes_in_HCC; Supplementary_data.xlsx-Supplementary_Data_6-Supplementary_Data_6_Methylation_status_of_promoter_region_of_59_CT_genes_in_HCC_compared_with_normal_tissue

Paper: PMC7453447 (part 2 of 2)
